Paper: PMC5904229
Gene lists read by software from the paper's tables and supplementary files (Rummagene). Names were converted to human gene symbols, whatever the organism studied; row order is not kept.

Column: 401_2017_Article_1799.nxml--Unnamed_0
Caption: By IHC markers associated with endothelial (CD34), pericytic (SMA), glial (S**1**)  ApoTome immunofluorescence phenotypes of the cell types found in paragangliomas, derived adherent and neurosphere cell cultures and xenografts (21 markers)EndothelialHIF2AZEB1CD44NOTCH1VimentinDLK1PDGFRAKITVEGFR1VEGFR2NestinGLUT4SMAβ2MCD34CD31GFAPS100β3TubNCAMCGA
Genes (16): CD34, CD44, CGA, DLK1, EPAS1, FLT1, GFAP, KDR, KIT, NCAM1, NOTCH1, PDGFRA, PECAM1, SLC2A4, SMN1, ZEB1
